Paper: PMC13384308 (part 2 of 2)
Gene lists read by software from the paper's tables and supplementary files (Rummagene). Names were converted to human gene symbols, whatever the organism studied; row order is not kept.

Column: pone.0353369.s002.xlsx-myoCAF-SERPINF1
Genes (306): SNRPA YPEL3 CHD9 CKB TUBA1A ATP5IF1 HSD17B10 COL6A1 CD24 H3-3A PRDX4 MRPL19 PLEKHA5 TTC19 PIGL TOP2A CA2 TIMM8B SSR1 TCF25 ATG12 NDUFB9 MT1M HNRNPH1 RPL36 ZNF593 RPL13A SNRPN RPS18 POLR2L DDX18 CKS2 FGF7 SPARC ECM1 EEF1A1 HDLBP BEX3 SNRPD2 PNKD RUNX2 GRHPR SRPX PALLD NDUFS4 THY1 TCEAL9 UBE2E3 MZT2B UQCRC2 MMP23B PRELP GDI1 ARL2 SOD1 TSC22D3 PEMT COL16A1 CHPF MFF B9D1 MAGED2 RBMX VCAN OPTN ATP5MG LAPTM4B UBB ENY2 STMN1 POMP DRG2 MRPL23 ENAH C5orf15 COL1A2 EBNA1BP2 MRPL13 MANF PCOLCE MRPL22 ISOC2 H2AC6 COL6A3 FSTL1 TCEAL4 CERCAM SYAP1 ZRANB2 RIN2 CPE TNC FGFR1 MDK DKC1 GPX7 TUBB MT1E MYLK MT2A COPS8 MNS1 PPP1CB SNRPG SATB2 MT1X CD151 SRP9 LSM7 ALPL EPN2 PAICS CALR TOMM20 ATP5MC3 COX20 FKBP10 MFAP2 UCHL1 TRIR NDUFA11 C1R TMEM45A TVP23B UQCRQ TMEM14B OGN NDUFS5 CIAO1 OGT INSC COL5A2 NDUFB3 CSTF3 FKBP7 MGP PRPF31 RPS15A CDKN2A ATP5MJ CDK10 CADM1 COL6A2 CRYAB SUMO1 CCN1 MLLT11 CSNK2B SSB TPM1 ATP5ME SUMF2 HIKESHI CTTN ATP5PO COL5A1 PCDH9 NHP2 EIF4A2 PLXNA3 NUCLEOLIN SGCB SLC75A1 ACTA2 RPL28 QTRT1 RCN1 OLFML3 ID3 BCS1L RGS3 UFC1 MAGED1 CMSS1 DBI RGCC PRDX2 FDX1 COX7C DGUOK GSTP1 SSR4 IGFBP5 MSRB2 PTN TBCA FARSA MRPS15 MT1G PRPSAP2 SERPINH1 S100A4 YBX1 PTGES SYCE1L RPS10 UBE2V2 RNF126 COX5B P3H1 MAGEH1 S100A16 RASD1 OAT OST4 NAA10 RPL10 HSPE1 PFN2 COPS3 VCF2 RPL31 GPC1 NDN UQCRFS1 TMEM167A LGALS3BP CCNB2 SNAI2 CREB3L1 CENPF KRT10 HAS2 CLEC11A DYNC1I2 COX7B PCLAF NCAM1 OMD RPS15 RCN3 VBP1 TCEAL3 TLE4 UQCR11 ACP1 CTNNB1 RPS4Y1 SRSF11 IFI27L2 NCOR1 TPM2 METTL5 TMEM126A APRT BSG PPIC CHN1 P3H4 TXN VIM RRBP1 PAK1IP1 EIF3E COL1A1 GAL MRPL15 NDUFA13 NDUFA3 DCAF13 TIMM13 CAVIN3 COL3A1 EIF4E2 COPZ2 NDUFB11 S100A6 H1-2 ATPAF2 GGH RPS14 ATP5PF ZSWIM7 CCT7 GTF2A2 RPL37A RPL35A AAMP TCEAL8 SAR1A RPS27L NDUFAB1 LY6E EML4 MORN2 MYC NICOL1 ECI2 NDUFV3 MRPL37 ALKBH5 PDCD5 FLNA JOSD2 NBL1 EXOSC4 PPIB MORF4L2 NME1 CALD1 REXO2 GPX8 LENG8 MPRIP VDAC1 ANXA2

Column: pone.0353369.s002.xlsx-metastatic_MERGE_markers-gene
Genes (1635): F2R PLSCR1 CHRDL1 NDUFS5 HDDC2 TRAPPC4 HSPA2 PGF LMNA EXOSC4 TUBB6 GPR183 PKDCC TLE4 SNX6 LRRFIP1 SOD2 PALLD BRIX1 STEAP1 SLIRP ORMDL2 SUPT3H BBLN THBS4 CALD1 SLC25A53 SSPN MNDA GCA COL5A1 TFPI COL1A2 FIS1 MORF4L1 ZPR1 HSPB2 LPAR6 UBXN1 CD58 HCFC1R1 SPTBN1 AK1 OST4 CXCL12 IFNGR1 CLEC4A ACTA2 SLC16A3 ETFB TRAPPC1 MT1M RPS27A ENC1 TPPP3 PEMT ANKRD28 ZSWIM7 YBX1 JAK1 UBC TCEAL8 COMT FAM20C SPARCL1 HDLBP OSTC SFRP4 MAFB EBF1 CKLF RPL3 CALR NCAM1 SNX3 MMP14 CCPG1 PPT1 GDI1 HLA-DQB1 RHBDL2 SGO2 TSHZ2 CIRBP LTBP2 BRK1 CXCL2 RARRES2 FAM3A TOMM5 TPI1 KCNJ8 THBS3 PSMG2 NHERF2 SIKE1 CRLF1 NAMPT CKB COL3A1 TRA2B CYSTM1 LAIR1 SOCS3 FCGR1A FILIP1L PIM3 HSPA8 YBX3 PCLAF MT1E LXN PCDH18 PSAP HNRNPR SPPL2A TNFSF13B NTRK2 FKBP7 GAS1 MTCH2 HPGDS GPC3 ZFYVE21 PCBD1 UAP1 AGTRAP TMSB15A CD52 FKBP10 FLNA SMIM3 PSME1 CPE CTSZ TM4SF1 STX10 HP1BP3 ILK CDC26 RPL12 RAP2B LMAN1 SGK1 CD14 AKR1C1 C1QB PCDH9 MTX2 UACA CCT7 GPX3 COL9A2 COL4A1 LRP1 CSF2RA PSMA5 SNRPB2 EPSTI1 FXYD5 METTL5 PKIG UBE2E3 CYBRD1 SSBP1 FOXP1 HOOK2 CTSB PSMD14 PQBP1 CTSA NGF C1QTNF3 TEX29 AKIRIN1 TCIRG1 ALPL SSB ZNF331 NAA10 CIMAP1B ALKBH5 AASDHPPT ADAR PDZD11 SPP1 STAB1 PRRX2 TREM2 ITGAV CEBPZ CIAO1 GLT8D2 SON PPP2R1A GNG11 DBNL RUNX1 RPS10 A4GALT FBLN1 LAMC1 ABCC9 ARHGAP18 PPP1R7 RARRES1 TUBB SRGN RNASET2 NUCB2 LAMP1 ATP6V1G1 CD33 MOB4 NAT9 MZT2B ITGB2 SCG2 MAP4K4 UQCRQ COXFA4L3 PTN SRSF3 NPC2 MCRIP2 NGFR VWA1 SLPI YWHAH ATG4B IL13RA1 F13A1 ISLR MGLL HAT1 FOLR2 PAICS UBE2S SFRP2 H2AC6 UGDH GIMAP7 LRRC32 IGFBP7 ATG12 PRPSAP2 RPL13 PITHD1 EMC2 IGFBP4 VMO1 DTYMK PLXDC1 MIF PCSK7 ACTB VWF BARX1 SPG7 EIF1B HES4 HAX1 CCL19 RPS8 SNX31 HSPA5 PLVAP PNRC1 SNORC LYL1 LY96 H4C8 ZNG1A RHOB DPT LAYN AP1S2 RHOA RPS16 ID1 MMP11 C1R H2AX BOC TMEM176B LILRB4 ICAM2 DMAC1 NUP214 CTSC SH3BGRL ITGB5 HACD4 RBPMS FLAD1 C3AR1 TMEM237 XRCC5 LSM5 TXNL1 MINDY2 ISCU MS4A6A YIPF2 SAR1A AHNAK RPL37 MNS1 ASH1L P3H1 CPQ UFC1 AKR1C2 LRP10 MMP2 SRP19 POLR2I SYNGR2 MAP1B ILKAP RBMX EPAS1 PPP1R15A CITED2 EMC7 NDUFB4 GTF2A2 PEF1 BHLHE41 GPX4 ANK2 CADM1 JOSD2 NDUFB9 DRG2 H3-3B CXCL16 PHPT1 LYSMD2 SFRP1 SOX4 NCOR1 FYRD1 ISG15 PNKD CYBA DAAM1 HNMT PPIC CNPY4 KRTCAP2 ATF3 SERPING1 HCLS1 CD44 CAVIN1 FDX1 PSMC4 RGS2 CLIC1 VCAN MRPL3 UBE2I EFEMP2 ADAM12 SRPX2 PFKL TTC19 CCL3 CHI3L1 TPT1 RCN3 CALHM2 LY86 TMED2 SELENOF PFN1 GUCY1B1 SNRPN KLF2 NECTIN2 DDX39A POGZ CDH11 CLEC10A SCRG1 RRAS EMC10 TNFRSF1A C1orf54 SERINC1 S100A13 FABP4 MED10 PPIH PSMB9 RNASE1 BAX EGFL7 CREM MZT2A SATB2 CERCAM ZFAND6 USP22 CYB5R3 NOTCH3 ZNF593 PFN2 ACKR1 ARL6IP5 FCN1 TAF1D MAD2L1 VAMP8 CCDC167 ICAM1 COL10A1 SFXN1 LITAF HSPA1B ATG3 DNAJB2 FGFBP2 OAF LGMN HLA-DRB1 GPM6B SAMHD1 SERPINE1 RAB34 TMEM14C LMCD1 EIF4E2 CCN1 MAF DCAF13 CD69 LSM7 EID1 MANF CFL1 REXO2 ACADVL ZFTRAF1 ABI3 PTMA LTB PAM IFITM5 YIF1A SHISA4 MRPS15 RBMS3 MEAF6 SAE1 PMP22 NASP TFPT PFDN5 DDX18 MAGED2 NOP10 SMIM14 TBXAS1 HYAL2 CYP1B1 HAPLN1 SERBP1 LAMP2 TCF7L2 CXCL8 LDHA HSPG2 C1orf21 VIM NFKBIA MRPL37 IER3IP1 COLEC12 ENG TYROBP FAM50A S100A11 MFSD1 SLC25A5 PARK7 SELENOM PLAU RPL36 RTN4 FCGR2B COPS9 PLAUR KAZALD1 EEF1E1 VKORC1 ST3GAL4 PSMB4 NDUFB3 RHOG NEXN SNX7 CNIH1 GINM1 GLRA3 ARL6IP1 BLOC1S1 AAMP TIMM8B UBE2D2 LGALS9 NREP RGS10 H2AJ FYB1 CXXC5 HEG1 H2AC8 COTL1 SORBS3 NINJ2 NBL1 TMEM70 MYL9 TGIF1 HLA-DQA1 FAM3C CTSH SPHK1 MSC SULF2 ATP5MG NOL3 PPM1G SPARC DHPS CD4 CYGB BSG TMEM255B TPBG NDUFA3 ERI3 COL6A2 LTBP1 YTHDF2 SLTM HSD17B11 SVIL MORN2 LENG8 CD63 EPHX1 RGS3 TYMP RNF126 DEPP1 HLA-A CCN5 COPS3 PTGIS FERMT3 GPC1 ADIRF SCAMP2 RAMP2 RAB7A CAMK2N1 GLMP GPX8 HSD11B1 HEXB HMOX1 TBCD MRPL22 CAVIN3 MAN1A1 TNFRSF12A PHB2 DUSP6 PIP5K1A CRISPLD2 ADM PCP4 DHRS7 NR2F2 CDKN1C ANGPT2 NFE2L2 TMEM14B ILF2 DRAM2 ING5 CHCHD10 COA5 MXRA8 SPCS2 CALHM6 EIF3E CXCR4 PSMB8 PYCR1 RAC2 ALOX5AP NID2 TRIR OLFML3 RASSF4 IFT25 ID4 CTSS ASPN MMP24OS NDUFB11 IGF1 STOML2 SGCE MAGEH1 CISD1 PDHA1 B9D1 PHACTR1 GNAQ H2BC11 ADAM10 MT2A MYOF RPL5 OAZ1 GBP2 DCUN1D5 NDUFB10 SRSF11 ANXA5 PLAAT3 PDGFRB LIMS1 VAMP5 ABCA8 RPL28 RAD23A CTSF DKC1 PLEK CHPF SPCS1 FBL CD74 ATP5F1A GSTO1 TSPAN4 LSP1 SERINC3 ATP6V0E1 GNAI2 AHR EML4 CD83 AKAP13 IL18 NDUFA10 RPL10 LAPTM4A S100A4 RPS19 PDLIM4 LAMTOR1 NRP2 SQOR SLC35B3 GAS6 MT1G JTB ZFP36 ZWINT FABP5 LTBP4 VDAC1 CPXM1 LOX SMOC2 BUB3 TAX1BP3 CRIP2 HCST NRN1 MT-CO2 DPP7 TCEAL7 SUGP2 POR RUNX2 IFITM3 BIRC5 CKAP4 ASAH1 PPP1R14A NUCKS1 NOP56 FUOM TOMM40 HOXD11 PI4KB CD99 HLA-E G0S2 MRPL19 ZC3H15 OMD RPL35A RAC1 FOSB SUMO2 PDGFRA SNRPD1 LAMB2 SMARCA2 PPIE PARVG PODN FMOD SGCB RPS25 SULF1 MT-CYB TXNL4A GGH PTPRE DAAM2 DDIT4 HLA-DPA1 HNRNPA3 SLIT2 ARPC5 SNRPG ADAP2 COX4I1 CCL3L1 PRAC1 PDCD5 FHL2 SPTSSA BNIP3 TPRKB SRRM1 HLA-B COL16A1 SNRNP40 AOPEP YPEL5 KXD1 HIF1A RPL17 TBCA GRB2 PRDX1 CFD TSC22D3 CCDC102B NR4A2 FTL PRICKLE1 RAP1B FCER1G TUBA1B TALDO1 TAGLN COL12A1 MGST2 C1QA SMDT1 CLDN5 TMED10 TPM2 P4HA2 GLO1 GRN HLA-DRB5 PHLDA2 SPI1 ANGPTL4 PRDX5 RPS4X CNPY3 RAB31 C12orf75 CCL21 MT1X MYL12B COA6 IRAK1 SELENOW EPS8 PSMG1 DAPK2 MT-ND2 TVP23B WSB1 PMVK DAP CFH CD68 ATP6V0B CD93 RILPL2 BDH2 RND3 TUBA1A SCGB3A1 MRPS26 ENO1 MTDH M6PR MRPS21 UBE2L6 OAZ2 SEM1 TMEM179B PLD3 VCF2 CLPP COL5A2 AGT INSC ADD3 ESAM TMEM109 LSM6 RBPJ TCEAL1 SELENOS SOD1 C3 MLF2 TIMP1 NHP2 ITGB1 MT-ND1 PIN1 ARL2BP PHLDA3 FGF7 TIMM13 TWF2 LAP3 NOP58 CSRP1 LAPTM5 CENPW EMP1 SPINT2 WWTR1 GLRX FAP RUVBL2 BICC1 MPP1 ELN OPTN DBN1 C11orf96 HLA-C H2AZ1 IL1R1 ZRANB2 CYC1 DAZAP2 PTPRC ACAT1 SMIM13 FLYWCH2 NENF SYPL1 TMBIM4 DCTN6 GEM C1QTNF6 LEPROT APOE LAMB1 TNNT3 RGS1 MGST3 CAPZA2 ENSA SLC2A3 LTAP1 FGFR1 AKR1C3 OSTF1 PSMD7 CCT5 NFIB REL PTTG1 PRCP AXL PPIB CEBPB CD81 PSMD8 UBE2C C5AR1 PTGES ITGA1 SDC2 LY6E DDAH2 RAN ARL1 MRPL51 IER3 LTBP3 PLA2G2A FDPS PDGFRL ARHGDIB AIF1 SKP1 CTSK GOLIM4 RGS5 MVP HAS1 SH3BGRL3 KDELR3 DLX4 PLEKHA4 MDK GADD45GIP1 TMEM204 TTC3 HEXA SELENOP PRKRA TSPO IGSF6 SERPINB6 NUDC PCOLCE ZFAND2B NDUFB7 MKNK1 CD59 GPR34 HSPA6 UBE2V2 PLXDC2 RPL11 ARL2 DOK2 BOD1 EI24 PROS1 MLLT11 EVI2B PIGL ANKH TOMM20 HSPE1 TPGS2 TGFB3 FSTL1 ATP5PO PHLDB1 ANXA2R SNX10 PGK1 MDFI PDLIM2 UQCRFS1 C1QC FCGR3A S100A9 FARSA LGALS1 TNFAIP6 SUMO1 FN1 CD163 DAB2 CENPF ATM RGS19 IFITM1 CALU TMEM126A NDN MANBAL COL1A1 ZNF706 RNF149 S100A10 P4HA3 ATP5F1E GNG12 RBP7 VMP1 CDKN1A GABARAPL2 IL32 TNC ERP29 IKBIP COX20 CRABP2 GNS DCPS LYAR PDLIM7 CDC20 NMI KMT2A BST2 MSTO1 GOLGA8A ID2 FERMT2 PDLIM3 TMEM219 MMP23B NDUFS4 FCGRT RGCC PPP1R12A MXRA5 CTSL TM2D3 CMTM6 CCL4 TMEM45A PLTP CARD16 BZW1 HNRNPH1 SKAP2 PSME2 GSN HIGD2A ECSCR LRMDA HLA-DRA RHEB SLC66A3 ARPC1B AQP1 ARPC3 PUS7L UBB RASD1 FAT1 ARL4A CD24 ITM2A RPL18 HCK SEC61G CETN2 TGFBR2 HINT1 GPSM3 RRAGA SNRNP200 ARPC4 EBNA1BP2 FTH1 CREB3L1 NUDT14 ENAH PRG4 TMBIM6 SHISA5 GFPT2 NDUFV3 SRM MFAP5 JAG1 FBLN5 COX7A1 BCL2L12 IL13RA2 MPZL1 UPP1 IFI27L2 KLF4 GLIPR2 SLC6A6 PIN4 SYT8 ZBTB20 ATP5IF1 BRD9 SCP2 GUCY1A1 PI16 NEDD8 TIMM44 COL14A1 SNRPD2 ACP1 VBP1 PTS SDCBP CEBPD ARL4C BEX4 TCIM MAP1A NPM1 ANXA11 SPON2 GMFG TAF7 UQCRH STMN1 NDUFC2 HERC1 ORMDL1 SNRPA ATPAF2 NCF4 UPF2 BCAP31 HMGN1 ITM2B ARF6 SPATS2L WDR83OS MFGE8 PECAM1 A1BG CDC42 GAPDH APRT BMP1 CCDC80 LYZ HOXD1 SRPX PPP1CB COL8A1 MPG OLA1 APLP2 LCP1 TCEA3 RNF13 LGALS3 CLU DNPEP FKBP1A GLT8D1 DLC1 AP2S1 MEDAG TP53I3 SNX9 FOXS1 MT-ND4 UNC93B1 DSTN CSTF3 CMSS1 S100A16 POLD2 BCS1L CWF19L2 TNS1 RDX CAPG MGP SDHB IDH3G P3H4 CWC15 RAB11A SERPINB1 GRHPR EPN2 RPS15 CCNB1 VSIR MT-ND5 YARS1 TUBA4A WNT2 ATP6V1E1 BIRC2 HIGD1A DLX5 TMEM98 DPYSL3 THBS2 EIF3I NPDC1 RNF24 SPON1 PLLP SERPINH1 NTAN1 BST1 UBXN4 HIKESHI CSNK2B CSTB EIF5A TCEAL3 NME3 C1orf56 POFUT2 CASP1 MCUB ZDHHC12 MT-CO1 MT-ATP6 GIMAP4 MRPL9 MED8 C1orf162 TRIM16 SPOCK1 MS4A4A SLX9 CAMTA1 SERF2 ATP6V1B2 CLEC7A SEMA3C EFHD2 FAM162A BLVRB CXCL3 ZNF423 NUCLEOLIN MAGED1 DCN PLAT NNMT CD276 PEA15 MTUS1 ADAMTS18 RPS15A CENPP CCL4L2 RPS5 RPL37A MMP9 LST1 OSR2 NFIC SELENOT CYRIB RPL13A THY1 PDLIM1 CCDC68 A2M CCDC50 NDUFS6 TPP1 APOC1 CDK10 AHI1 SAT1 THEM4 GSTM3 NUPR1 PRELID1 UBE2E2 ABI3BP NUDT1 TGFB1I1 ITGB1BP1 MRPL13 PSMD4 CSTA MXRA7 COMP ACAN MECP2 CKS1B IFI16 ERGIC2 HSPB1 PPHLN1 ATP5MJ ITM2C CD320 INHBA CERS2 CXCL14 CTHRC1 BEX3 TMEM176A ELOF1 EEF1A1 PSMC3 CPVL LIPA MARCKS TCEAL9 SQSTM1 PLIN2 RNF130 CD53 SYCE1L LAGE3 AK2 CD300A LMO4 FARSB CTSD LAMTOR4 CKS2 CCN2 NTM SPRY1 CHD9 MSR1 LAPTM4B HSD17B10 TIMP2 CST3 PRR13 DIO2 ANXA2 TMEM11 TNFSF10 CDC42EP3 VSIG4 LUM COL18A1 CRYBA2 SRP9 PRRX1 CRYAB DUSP2 IGFBP6 CLMP REEP3 ARF4 KTN1 CCL5 POLD4 QPCT GPRC5A LHFPL6 HSPA1A FAM114A1 ACP5 SCNM1 COL4A2 LRPAP1 TCF25 SMIM30 COPS8 CD2 ZFP36L2 BID PTH1R RHOC SSR2 COL15A1 HERPUD1 FAT3 TPM1 PRSS23 EMP2 NDUFA11 RPS6 OGN PAK1IP1 CCDC28B IFI27 RAP1A BRI3 FKBP2 CCT4 CREG1 ZYX TIMP3 B2M FHL1 ZFP36L1 SCG5 SYAP1 TXN EMC4 IFI30 CLEC2B PSMB2 MYH9 RPS18 COXFA4L2 ENY2 LOXL1 TMEM167A TOP2A SNRPB LAMA4 MGMT ID3 PILRA CHMP1B PMAIP1 MPRIP GGT5 BGN EMILIN1 TSEN34 PTPN6 EMD TMEM119 GLUL LGR4 EHD2 PHGDH ATP6V1F CSRP2 TCEAL4 RSU1 TRAM1 APOD CHN1 CAV2 COL6A3 TMEM258 PRDX2 HLA-DMA PPP1R18 HAS2 CCNB2 RRBP1 GADD45B EIF4EBP1 EGR1 RNASE6 C1S GPNMB SF3A3 MRC1 FBLN2 IGFBP3 PHLDA1 SNAI2 CAV1 KLF6 MFF GADD45A THBS1 HAVCR2 DCTN3 CNN3 ZFAND2A ATP5PF LPP IL6ST MYL6 CD37 ITGBL1 RPS14 BAG3 COX5B CTTN PYCARD ARRB2 COPS7A XG TAOK3 HSPD1 KCTD12 CD3D PRPF31 SERPINF1 SERPINE2 PLXNA3 IGFBP5 PANX3 MFAP4 ECM2 ECI2 MT-ND3 SCPEP1 ANTXR1 FPR1 EVI2A CORO1A TCEAL2 PTMS RORA IER5 CILP JAML ANPEP CSF1R YPEL3 MORF4L2 UBE2G2 STT3A PRDX4 FXYD1 PRPS1 HSPH1 HMGN2 MAP1LC3A CYBB ATP5MC3 RPA2 OGT GADD45G FGL2 HTRA3 QTRT1 MRC2 PDIA6 EIF1AX H1-2 CYCS DYNLRB1 PFDN2 RPS2 POSTN MYL12A THEMIS2 DDOST GYPC MS4A7 HBEGF TNXB TMEM100 RPL31 RGS16 HLA-DPB1 ATIC AEBP1 DDX46 RBM8A SRSF10 SOD3 TAGLN2 MRPL23 AKR1B1 CD248 DUSP1 STK25 PLAC9 AP2M1 OLFML2B DPM3 HEBP1 HLA-DMB CLEC14A STOM RENBP RPL18A CD9 MGST1 TXNIP PRELP DUSP23 INAFM1 PIM1 CD302 CD151 GABARAP FBN1 LGALS3BP CLEC11A WAS GLIPR1 BCAS2 COL6A1 NME4 B4GALT1 MRPL36 KRT10 PGRMC1 MICOS10 HTRA1 VPS72 SSR4 CDC42SE1 DGUOK CD86 UCP2 TECR GPX7 RARS1 CRIP1 CCT8 SCCPDH ECM1 RAB5C HSP90AA1 ARID5B TMED9 SSR1 TRABD ISOC2 CDKN2A HMGA1 PXDN HAUS7 LAT2 TMEM165 PLXND1 FCGR2A PLPP1 DNAJB6 SELENOH METRNL EEF1B2 LTC4S AKAP12 CCL2 LY6K FNDC1 RPS27 SLIT3 DAD1 METTL9 PLPP3 TSC22D1 C12orf57 STXBP2 RBP4 EFEMP1 PROCR NRP1 HES1 FOS SERPINA1 LIMA1
